Paper: PMC11639466
Gene lists read by software from the paper's tables and supplementary files (Rummagene). Names were converted to human gene symbols, whatever the organism studied; row order is not kept.

Column: animals-14-03348.nxml-Table_2-p_Value
Genes (40): SERPINB9 GLI3 PSMA2 NQO2 PRP4K BPHL NUDCD3 AEBP1 C7orf25 YKT6 POLD2 STK24 FARP1 POLM DDX56 FAM50B PXDC1 IPO5 WRNIP1 STK17A RIPK1 PAPOLA RPP40 GSKIP HECW1 OGDH CAMK2B GCK RAP2A SLC22A23 AK7 SERPINB6 NPC1L1 ATG2B TUBB2B TMED4 TUBB2A SLC15A1 CDYL ECI2

Column: animals-14-03348.nxml-Table_2-Candidate_Gene
Genes (5): MBNL2 SERPINB1 BDKRB2 VRK1 BLVRA

Column: animals-14-03348.nxml-Table_3-Nearest_Gene
Genes (10): MAP2K4 PRMT8 MROH2B PYM1 RNASEH1 MED30 SEPTIN9 OLFM3 PLCXD3 ANKS1A
